Paper: PMC5870537
Source: Rummagene, which extracts columns of genes from supplementary tables. Genes are given as human symbols even where the study used another organism, and not in the table's order.

Column: btx297_supplementary_table_2.xlsx-GF_Score-Gene
Caption: and between- population comparisons are performed and results are all saved for further investigation (**Supplementary Tables S2**)  Click here for additional data file
Genes (30): SFTPC, HOXB4, NKX2-1, ITGB2, RUNX3, FOXA2, CD14, PECAM1, PTPRC, CDH11, ALDH1A1, MT2A, SPINT1, CD33, RARB, MUC1, KRT19, PAX8, FOXJ1, LAMP3, EPCAM, CDH1, CLDN1, HOPX, HOXA2, SOX9, DAPK3, KRT7, PAX5, CD44
